Paper: PMC3204390
Gene lists read by software from the paper's tables and supplementary files (Rummagene). Names were converted to human gene symbols, whatever the organism studied; row order is not kept.

Column: nihms282065.nxml--Unnamed_1
Caption: identified pTyr peptides for several known phosphorylation sites in HER2, EGFR, HER3, and MAPK1/3 (**Table 2**)  ErbB receptor and MAPK phosphorylation sites identified by MSTyrosine phosphopeptides identified from HER2, EGFR, HER3, and MAPK1/3 are shown. Numbers indicate the spectral counts for each phosphopeptide obtained in total from 5 replicate experiments for each 3 types of specimens: parental BT-474 cells ± lapatinib and drug-resistant cellsProteinHER2EGFRHER3MAPK1MAPK3
Genes (19): FRK, KRT7, LCK, MPZL1, CLDN4, TJP2, PLEKHA6, CDK3, FYN, HIPK1, CDK2, HIPK3, PRKCD, ERBB2, SRC, YES1, SHB, DYRK1A, ARHGAP35

Column: nihms282065.nxml--Unnamed_0
Genes (5): EGFR, ERBB2, MAPK1, MAPK3, ERBB3
